Paper: PMC10187934 (part 2 of 2)
Source: Rummagene, which extracts columns of genes from supplementary tables. Genes are given as human symbols even where the study used another organism, and not in the table's order.

Column: ppat.1011372.s011.xlsx-unique_1h_fit-Unnamed_2
Caption: plots in Fig 4A. Only 21 IEC DEGs overlapped in all conditions (S6C Fig, **S2 Table**)  Uniquely differentially expressed human genes in the different infection conditions.(XLSX)  Click here for additional data file
Genes (12): TMEM171, PROCR, BHLHE40, SEMA5A, ZNF623, CCDC134, ABI3BP, PRSS1, MT1G, ID1, ID3, TBX3

Column: ppat.1011372.s011.xlsx-unique_1h_non-fit-ensembl_gene_id; ppat.1011372.s011.xlsx-unique_1h_non-fit-external_gene_name
Genes (14): SERPINB9, TCIM, N4BP3, CXCR4, SPRY1, EPHA2, KCNK5, DUSP1, SP6, ARL5B, RLF, PDGFB, BMP2, SLC6A16

Column: ppat.1011372.s011.xlsx-unique_3h_non-fit-ensembl_gene_id
Genes (1706): PRRX2, ECE1, RHOU, IL1R2, ESPL1, MSMO1, SLC25A13, PIEZO1, UVRAG, MMAB, SKP2, LBR, CCR1, IL20RA, NOS2, DDX23, ZC3H12C, PXMP4, PTS, NLGN2, CASP8, PPWD1, NINJ1, PTGES2, RELL1, MANEA, SRRT, MTFR1, WNT4, CHD9, RTCA, KLC2, PRRT2, CKAP5, CEBPA, TYW1, ZSWIM8, XPO4, MYO7A, ATAD3C, IKZF2, PIGP, RASSF6, CXCL16, CLCF1, PRICKLE2, EBAG9, MANSC1, TMED7, TOMM70, SLC25A24, EPB41L2, TNFSF10, GALNT5, LYPD5, C2CD3, KCNN4, MYL12A, SMCR8, BATF2, COL16A1, UFL1, TPRN, MAP3K10, SHFL, RPL12, GM2A, STAMBP, GPLD1, CARD14, DTD2, CRTC3, PHLDB3, INSIG2, EIF2AK1, ANO7, PSMA6, ARFRP1, ABHD17C, USP53, RPL29, RAD54L2, ALG10B, LMO4, PBDC1, RAP2B, ASH2L, TLE2, RFX1, ELL2, ARID5A, RBPMS, TSC22D3, MUC12, AASS, NMT2, IKBKB, CD274, PIP4K2B, SPECC1, UBE2Z, MED13L, TOMM20, ZHX2, ZFYVE21, BAIAP2L1, IMPACT, CYB561, ATXN7L3B, RNF125, NCOA4, SCLY, C3, P3H4, ESD, NPR1, STPG1, SMAD7, WNT7B, RALB, LIME1, SPIN4, KLF16, SAMD9L, PLIN5, BRD2, KCTD13, CCL17, ZFAND5, PTAFR, ASB13, DPP4, IL1RN, ME3, INTS6L, NDC1, MYO9B, TM7SF2, TOP1, DTX2, SCOC, RAB31, TNFRSF9, SNTB1, PPP1R10, UCHL5, USB1, ZNF469, COMMD3, GCNT1, TRIM11, CHIC2, CDC42EP1, TXNIP, TMEM200B, COPG2, SLC2A6, ALDH3A2, CCNK, SMNDC1, TNFRSF21, DDIT3, ALPK3, TMPO, DMWD, KRCC1, SPA17, OSTC, IHH, STXBP6, NET1, HUNK, USP54, CEP72, MAN1A1, SF1, ZNF737, STC1, ELK3, GSTO1, TCEA1, TNIP2, SLFN11, PCYOX1, ALCAM, CTDSPL, MON1B, CXADR, AKNA, CATSPERB, DENND2B, HDX, S100A13, PPM1J, DMD, CWC25, RSU1, ARHGEF39, POLA1, ETS1, PHEX, MRPL15, ANXA10, LGALS8, BAMBI, OGFR, LGALS4, BRPF1, PPP1R3C, GALM, RRM2B, SMIM19, HNF4A, UBTF, PLSCR1, TYK2, ACVR1C, MYO1E, TMEM184B, FAR2, NDUFAF6, KLHL29, PRKCH, PLEC, SCCPDH, IFIT3, TANC2, ACTR2, GNA13, MAGI3, CASP3, HK2, SULT1B1, PPP1R7, CXXC1, NUDT15, GRIN3A, NTPCR, CCDC170, TIGD1, CRYZ, EPN2, INPP4A, DDA1, PEX11A, PIM2, THBD, MSH2, HMGXB3, NACC2, DLC1, CCP110, RFFL, CITED2, EXD2, ZFYVE26, SERPINE2, APOL1, ANKS4B, TMEM125, LOC400499, TMED2, MAOA, UGDH, ANAPC16, IRF2, ANKRD33B, FLCN, PLEKHG3, YTHDF1, B3GNT2, FBXO28, H1-0, GAS2L3, PARP9, TPST1, MRTFA, FCHSD2, MGAT3, DHCR24, ELOVL5, IL6ST, SERPINB4, CIDEC, CDC6, CPD, PAPSS1, ZFP36L1, ZSWIM5, NIPAL3, KIF2A, MRPS27, PTGS2, ARF6, GJB5, TMA16, NSF, TG, SERTAD4, APBA3, ZNF503, ATRAID, PPARGC1B, PRDM1, SLC9A3, TMEM106B, RAPGEF1, PPIC, CETN2, KLHL25, TOX3, APOL4, RORC, ERP44, HSPA5, TUBGCP3, OVOL1, JDP2, PYROXD1, CHMP3, MELTF, IZUMO4, RTP4, TNFRSF25, CITED4, IDH1, SLC5A5, SLC2A5, SPRY2, SMAD3, LIPT2, MRPL46, SLC1A1, CTNNB1, IL1R1, TP53, TBC1D14, RPA1, SLC25A22, KCNS1, CCL14, SDCBP, AK7, RING1, CSF1, NPTX1, CNKSR1, MAP7D1, ZNF385A, LDB1, CZIB, ZBP1, MID1IP1, ELK4, HELZ2, AKIRIN1, SLC17A9, TRIB3, ARPIN, NARF, MTARC1, TP53I3, SLC35D3, CDIN1, SMIM14, IGFBP4, BUB1, UBL7, ZNF816, ZNF827, PPM1F, EDN3, KIF20B, CSK, NACA, CLK3, PLCD1, IL4R, CXXC5, PRICKLE1, KCNJ12, SPTBN5, LGALS9, SKA2, ANO2, PAQR6, ILDR1, SH3RF1, SNX10, FAM217B, EMILIN2, SGK1, RAP1B, GTPBP1, RELA, KLF7, NUCKS1, TCAF1, UGT1A10, HMGCL, SYNJ2, PRR14, ALDH1L1, TFAM, TNFRSF1B, ITGA2, CDKN1B, PPP2R5B, COX11, EHF, CEBPG, CDC40, SKIC3, WDR81, ACHE, TMEM242, TMEM182, ZNF785, CTBS, PAIP2B, ZC3H18, ZFP69, MMUT, PXDC1, RHCG, LENG9, CD47, SYNGR3, SLC2A10, LGALS3, ATP5MC2, PGAP4, ACO1, TGFBR2, GTPBP2, AGO2, EBF4, OAS3, PCK1, STARD10, LRRC75A, EIF4B, ETFB, CARD16, GPR160, STX6, CYBC1, NFATC2, PNMA2, ZNF501, STK17B, PARN, GTF3A, AMIGO2, ESRP1, UNC5CL, PIGK, TMEM123, CSRP1, SLC6A12, LAMC2, BICDL2, SLC25A25, PITPNM1, SDR42E1, HNRNPA1L3, CCND1, BRPF3, LAPTM4B, LAMB3, CUL5, ADSS2, ZNF384, IL19, SESTD1, MPP7, REEP6, TRIM40, CFAP68, APPL1, IGBP1, GPR75, VDR, ZNF616, PCYT2, SEPHS2, C6orf132, BLOC1S5, SLC7A1, ICE2, SNX25, PRRC1, DCLRE1A, NRIP3, PRRG4, MBLAC1, VMA22, TMEM167A, ADRA2C, EIF3E, SMOX, MRPS18B, ZEB1, TNFSF14, B4GALT6, FOXQ1, GJB1, WWC1, KCNJ3, DHX16, ETFA, GARRE1, CYP2J2, DRAM1, ABRAXAS1, CEP57, ZCRB1, INF2, ZFR, CCDC25, PHF13, ELFN2, ITGAV, CRYL1, TNS4, C1orf116, TNFRSF10B, CENPU, DMAC2, SH3YL1, CMBL, WHAMM, DIRAS2, REPS2, MAP2K3, CDK2, ANO10, NSL1, FRMD8, TMC5, TMEM165, SDR39U1, CCNJL, SIK3, CPSF3, PVR, MAFG, KLHL12, NKX3-1, RNF10, USP20, MMP28, CCDC85C, LY6D, HCLS1, E2F5, CBL, SMAP1, PAQR8, HEXIM2, RAB3D, SEMA4C, TMEM163, FARSB, BRD8, PDIA4, RNF145, E2F4, KYNU, SUOX, GOLT1B, FCMR, SYNPR, HSD17B11, CLPX, IER3IP1, IFT70A, ERMP1, GMFB, KRT17, ZMYND11, PPP1R14D, FOXO1, ALDH3B1, MRPL1, KHDRBS3, KDELR2, TRPV6, VPS26B, GADD45G, CNST, ANP32A, VDAC1, PDE4DIP, PISD, ANO1, TRIAP1, GJA1, NPHS1, JAK2, HSP90B1, ANKRD36C, MYO9A, RPLP0, MLLT3, DCAF4L1, CASP1, SLC25A11, DPH5, UNG, TRMT1, ACTRT3, FA2H, NFE2, C11orf91, SSR1, ACAD8, PLPBP, RNF223, MOB4, CC2D1B, MED12, ZNF92, SOX7, SEC24A, C2CD4B, TMC6, ZBTB25, BARX2, MOB3C, MYC, HMMR, TMCO1, REM2, AGAP6, PTGER4, SNAPC4, ZNF214, PIP5K1C, CTNNBIP1, MDFI, GLO1, CREG1, TSPAN6, ASPH, WDR73, FBRSL1, MRPL42, HADH, LMBRD2, CCNL1, FNBP1, PPFIA1, PSMD1, FAM161B, SEMG2, TLDC2, SYT13, RIMKLA, MRPL19, IDH2, PLXNA1, SAA2, INIP, DCK, SNAP29, TRIM25, FBXL19, NPLOC4, BRD4, GPR39, KRT6B, ACVR1, NMUR2, RHBDF1, SLC25A28, MAPKBP1, TC2N, ATP5F1A, GAS7, GGA3, ABCC8, AEN, ZNF385C, DIAPH1, DYNC2I2, TOX2, DAPP1, TRIM36, ARHGAP18, BTN2A2, HADHA, IFT70B, SEMA4D, SLC25A29, DCUN1D3, TXNL4B, INSR, FUT2, KLF5, CRTAP, PTPN1, ACSL1, TLCD1, CEBPB, CILK1, MICAL3, SERPINB7, RAC1, SH2B3, PTCHD4, ADAP1, SLC8B1, IP6K1, PLAU, MBTPS2, SGSH, PGCKA1, TTLL4, PNPLA2, MAML1, KLF2, INPP4B, HIP1R, TAP1, ICMT, TBC1D10B, COL1A1, SLC10A7, NUDT12, UBL4A, SHROOM2, GALNT3, REC8, ASB6, CFB, MTHFS, CYLD, PDHB, LACTB, DESI1, ENDOD1, PDK2, LAMA3, KRT13, SLC5A2, YBX3, RGMB, PI4K2B, IL36R, MRPS16, PHLPP2, DDX5, CSE1L, PRIM2, GPC2, DBT, HS3ST3B1, FUT3, B4GAT1, DPH6, SUCLG2, TUBB2B, JUP, LHFPL6, EPPK1, SAMD4A, CCNB1IP1, CPEB4, HIBADH, NABP2, PEX19, VSNL1, PLEKHG5, GMEB1, DNAJB1, ZNF468, PSCA, CAMSAP3, ATF4, CRISPLD2, LOXL4, CDH24, CYP2D6, SCAF4, PARP8, EIF3H, B4GALNT3, SRBD1, AASDH, PRR15, SYTL4, ARL5A, NEURL1B, SNX7, ADGRB2, LGR4, RRAGC, FAM219A, AKAP12, CCDC126, GMNN, TNFRSF10A, ARCN1, AP3B1, DUOXA1, PPA2, POLR2M, LCLAT1, SAP30BP, NAT9, FOXP4, APOL2, ZNF513, MBNL2, RPL13A, CBR1, GADD45A, NTN4, FMNL3, ZNF598, ZNFX1, MALL, TANC1, TASOR2, NACA2, CEBPZOS, UBR1, TESK1, MAD2L1, TFE3, ACAT2, TPBG, HNMT, ANKLE2, DHPS, STARD5, ACAA2, GSR, LRRC66, RAB30, IFIT5, ATP10B, CYP1A1, CRTC2, IL37, CALM1, SRD5A1, NUCB2, HLTF, PPP1CC, ERG28, ACLY, TMEM203, MIDN, SKAP1, NTF3, WHR1, C1orf54, FOXA1, H6PD, ZNF341, ZNF142, C14orf93, NUP37, USP1, SLC26A11, DENND3, HSDL2, SHLD2, SRR, TMT1A, AK4, ACOT13, ARL6IP5, TRIM17, SGCB, INTS2, OSBPL1A, RTCB, MUC2, RNF207, BAK1, NRARP, CRADD, IRGQ, ZNF783, GCKR, POGLUT3, ANKRD11, SLC38A7, TRIM22, FADS1, CDR2, SLC35D1, MIPEP, BAIAP2L2, MRPL3, PPL, ENTREP1, GBP1, KCTD18, POLR3B, SESN2, MBNL3, SUMO3, HIPK1, CEP43, SCAF1, CEP170B, MAK, ZDHHC18, MARVELD3, PDP1, UBE2T, SECTM1, DACT1, GCLC, ABCD3, ARL4A, PRR5-ARHGAP8, ATE1, MYCL, UNC93A, NOTCH2, OTUD1, MBIP, SMG5, CWF19L2, EBP, WDR19, CPSF1, NEDD4L, NOM1, C1orf21, SDC1, RNF24, EIF4E3, RELT, MN1, RPS6, TMEM254, TM4SF4, NOXO1, PLD2, ST6GALNAC1, RPL14, PHF1, DDX39A, PRDX1, KCNK1, TXLNA, SEMG1, FKTN, SRC, PIR, FUNDC1, AKR7A2, SMIM3, FHL3, CREG2, CALCOCO1, GCOM1, HEY1, SEC14L2, APOBEC3C, GNAI1, NCCRP1, STAT6, TRRAP, EHHADH, GCNT4, ZNF704, PDS5B, SLC12A8, DMXL1, EHBP1, PRR5L, TMEM89, GCNT3, PNPLA4, TRAK2, SDR16C5, ETV7, LOC102723996, SLC1A5, NFIL3, MAST4, PEX7, CDKL1, CCDC43, LOC114841035, UST, YY1AP1, MAP4K4, BNIP3L, CDKL5, MAPDA, HS3ST2, SLC9B2, SCD, LTA4H, RIPK3, CPNE3, PTEN, SNX4, KLHL5, LRRC8D, UBQLN2, DNAH17, ABCA9, EIF1, CORO7, SRCAP, OPN3, PKLR, GBP4, PLPP3, OVOL2, RAP2A, TYMP, EFNA2, SHOX, CHMP4C, NAV2, GCH1, TGM2, RAB11FIP5, FGFBP1, LIMD1, AP3D1, DOK3, ELMOD2, PRLR, USP38, SLCO4C1, NUDT3, BCAR3, DOT1L, GASK1B, ELOA, ITPR3, POFUT2, MTMR12, CSNK1E, PFDN5, ARV1, GPATCH1, PLA2G4A, TNFRSF10D, RASSF9, TRMT61B, PXYLP1, ZNF28, RPRD1A, AKR1C3, PDCD6, ROR1, USP36, CLUH, VEZT, NDUFB5, TMEM140, VWA5A, CYTH1, NRP1, PDZD8, DHRS1, CPSF7, KIAA1217, RUNX1, ABHD10, DPYSL2, PLAUR, HAPLN3, KIRREL1, OXTR, SHH, PWWP3A, UBA6, TRIM26, MCM9, IL15, MXI1, NDEL1, ZDHHC8, MXRA5, EID1, TPT1, TRIM29, RBM17, SLC25A15, GPR157, FOSL2, ERLIN2, MCM6, HS3ST1, VTA1, C1orf210, ABCA1, PRR15L, HAL, KRT19, GALNT12, CPNE7, SLC16A7, FZD4, RBM33, ZNF680, SLC12A7, MRS2, FAABTP, OSGIN2, MACF1, SLC23A2, TCEAL8, CPPED1, COL7A1, ADAMTS15, RAB8B, STRADB, GRINA, SAXO3, PI4KB, PTPRJ, MECR, FBXO31, SGPP2, SEMA7A, UBR4, NAA60, EIF4G1, ITGB8, RNASEL, FAM13B, FILIP1L, SCP2, CHP2, WHRN, TBL1X, TMEM106A, CENPK, SUSD6, RPS4X, VPS35, EBI3, TKFC, FAM167A, SLC28A3, TLE4, RMI1, TMEM135, TMEM14C, SQSTM1, ARHGEF9, KDM6B, KIT, CISD2, HEG1, PARP14, MLKL, HIVEP2, TMEM17, IFFO2, CBFA2T3, CSNK1G2, GDI2, PSTPIP2, ARHGAP21, CASP5, ZNF510, CCDC9B, PCNA, NAPB, TCF20, SLC33A1, SPG21, FSTL3, GOLGA7B, FAM117B, CELF1, UBXN11, ZNF790, B3GNT5, HMGCR, RELL2, SLC38A1, PLEKHG1, SPCS3, COX7A2L, SPAST, CCL8, VTI1B, PPP6R1, EPB41, PRKD2, ARHGAP30, SLC37A1, ZDHHC20, HIVEP1, GLDC, TMPRSS2, RAP1GAP, FNBP4, LTB, NFIA, MTAP, KBTBD7, DHX57, THEM6, EEIG1, USF1, SPTLC3, SAMD13, RTKN, SH2D1B, CYB5D2, NT5DC1, ATP2B4, ESRRG, TSSK3, PPP1R3G, MGAT2, PDE4D, ACKR2, PDE3B, ERLEC1, EIF2B3, DHRS4L2, PLEKHF1, GMIP, MAPRE2, MED25, C11orf86, EPHA8, GRB10, SLCO2A1, BCAR1, TPM1, TYW3, B3GNT7, DCPH1, NTN1, MRPL11, ATP1B1, PLCH1, IDI1, C9orf152, IL15RA, NADK2, ARHGAP29, TBC1D8, DRD5, AGPS, CFAP263, FGF2, IFI16, S100A14, RBM14-RBM4, RNF152, ARMC5, NXF1, TMEM230, DENND10, PPARG, SSH2, CNIH1, RALBP1, SMPD4, SQLE, FBXW7, SVIP, CERK, HIRIP3, POLR1H, LYN, ABCF1, R3HDM4, COMT, TBC1D31, AGR2, KANK1, BAG3, ZC3H12D, PRUNE1, ERCC8, CMTM6, PPP4R4, FAM169A, ADCK5, COL4A1, VPS37B, STK10, TRIM56, CASTOR2, ACBD3, HYI, REXO1, RAB27A, NPIPB2, FBXW10B, PANK1, L2HGDH, HLCS, SLCO4A1, STOM, ZBTB17, TACC1, LIPG, TRIM10, TSPYL2, INPP1, OAF, TAF1D, DNAJC5, FBXO8, ATG2B, ALDH7A1, ATAD3B, SSR3, ATG2A, RPS3A, NEXN, ZNF710, WWP2, SPATA13, TST, ADCY4, TBC1D22B, EXT1, HOOK1, HDAC11, CFLAR, ENTPD5, HABP4, ECT2, TPD52L1, SEMA4B, CTSO, PARP12, PPCS, DUOX1, RARRES1, FZD1, DMAC2L, CENPT, UBQLN4, NAGA, APLF, ACOT7, LPIN2, TMEM9B, IDE, STRIP2, EIF3L, COQ5, SMC2, FNDC3B, TNFAIP6, EDRF1, AP5Z1, FDFT1, EFHC2, SLC9A2, QNG1, KRABD3, GNPAT, ATG4C, LYRM2, KDM5C, MAP7D2, PLBD1, RALGDS, GATA6, GLIS2, TIGD2, IFNGR1, USP42, CCDC138, ALDH18A1, MTCH2, GRAMD2A, ETV6, PRRG1, ZFHX2, PRSS22, ITSN2, STAU2, TTYH3, PHF12, BTN3A2, TRIL, GPR180, SPAG9, DHRS9, MZT1, SPIRE1, TMED10, DIXDC1, MATN2, CLIP2, SEMA6A, HES6, STX19, CNBP, ARHGAP24, RDH11, TLE3, XK, CCDC91, HYKK, LMAN1, EMP1, TMEM263, EDC4, PELI1, LPIN1, ARHGEF5, EIF4A1, SLC30A1, AP1S1, RAB15, KIF21B, PLEKHO2, STYK1, SHMT1, RGS7, CEP20, PRXL2A, SAMD4B, COPZ1, TMEM92, NR0B2, INPP5E, RHOG, RAB2A, WIZ, ZNG1E, DDX47, PLEKHA2, RIPOR1, NCOA3, CFAP97, TRABD2B, CHURC1, AP3S1, ADAMTS9, AKIRIN2, TEAD3, DCAF11, RUSC1, IRS1, ACIN1, TXN, OSMR, NECTIN4, IRF3, TTLL12, MRPL35, DAB2IP, TSPOAP1, ADPRH, PIGN, ERICH5, PBX4, PATL1, DLG5, ATXN7, MAPK1IP1L, PLEKHA5, WFS1, CDC42SE2, TDP2, NIPSNAP1, KCNAB2, GPD1L, SPACA6, HIF1A, BEST1, ZBTB46, ADGRF1, ADH5, LGALS9B, RHNO1, SLC27A2, CASP4, AOAH, SVIL, ZFYVE27, ICAM5, GIPC2, IFI44, HDIP1, ZMIZ2, DENND4A, KCTD14, CLK1, SLC30A9, TMEM68, TCTN3, TBC1D3L, WDR97, UGT8, PAG1, PBX1, RAPSN, DLAT, ALPG, PGM1, GPA33, STAT3, DUS3L, ALDH9A1, SETD1A, GLRX, CDS1, SEC62, LANCL1, CACHD1, ORC5, GAD1, CYP2B6, AFG3L2, SLC25A10, PLA2G4C, IQGAP2, UBXN10, GRHL3, NAPEPLD, TXN2, RFC3, DEGS2, TRIM2, MAPK7, DIPK1A, ZSWIM6, ZNF587B, KCTD3, MTCL1, PAK2, COL9A2, PTGR1, ZMYND15, GPSM1, SP1, CDC25B, RNF141, SLC25A43, CIITA, WDR45, DEGS1, PSPH, CAST, ARFGAP1, GPCPD1, PGM2L1, SLCO3A1, KAT14, GAL3ST1, UNC13A, NQO1, TRIP10, MED15, TPD52L2, PTPRH, SLMAP, PGS1, STIL, RPS6KA2, UQCR10, CHD1, CIPC, TRIO, TGIF1, DDAH1, RRM1, TYSND1, GCNT2, LEMD1, ZNF316, ARG2, ITGB3, ZNF335, NECTIN2, VKORC1L1, CCDC15, PCTP, PJA2, PITPNB, PPP1R12C, SUPT6H, ZC3HAV1, TMEM97, GGPS1, GOLPH3, LAMP3, LYRM7, NIPAL1, RAP1A, DDR1, HIP1, LSM4, KBTBD11, SLC7A6, CANX, SLC9A8, CMTM3, SLC37A2, USP43, PRKACB, POFUT1, PIK3CD, GET1, ESCO2, MICALL1, RPAP3, CDCP1, MAT2A, SLC35A5, MEST, PPP1R1B, MIER2, LZTFL1, KHK, MCF2L, TENT4B, ATG4D, NCMAP, ABHD15, BMP4, TRIQK, PARP6, NSMCE1, ZNF429, MBD1, BIRC7, FBXL3, DUOX2, CHEK1, MAP3K5, DCP1A, STING1, PDSS2, TLE1, ERVK3-1, RC3H1, ZNF772, GRAMD1B, PAQR4, MAP1B, LIPA, STARD7, AKR7A3, PML, PNMA1, CNOT12, URB2, DTX3L, MPC2, LIMA1, PLAT, RHBDF2, KIRREL2, RPS17, ATIC, PHKG2, AP4B1, SP140L, RPS8, CYTIP, OSBPL8, PTDSS1, PTMS, E2F3, RPL22, ZNF8, WDFY1, NACAD, PLS3, GREB1L, ETAA1, IMPA2, IFT74, ENKUR, GLOD4, PGD, TMEM70, PPP2R5C, PRRC2C, LYPD6, RPL3, EZH2, VMP1, P4HA1, FLRT3, TRAFD1, LGALS9C, VTCN1, FLT1, JUN, OAS1, FHDC1, COG6, KIAA0040, PPRC1, RASSF2

Column: ppat.1011372.s011.xlsx-unique_3h_non-fit-external_gene_name
Genes (1709): ARL4A, UNC93A, PDSS2, ZNF587B, FRMD8, BAMBI, CSNK1E, PIM2, CBFA2T3, SERPINB4, ZNF680, KAT14, FCHSD2, ME3, UBE2Z, ZEB1, TPST1, SAA2, SEPHS2, PLEKHA5, PRR15L, REXO1, VTA1, CRTAP, SNX7, RPAP3, ZNF783, CDS1, TCEA1, TST, INPP4B, ABHD10, CCDC91, PRIM2, SEMA4C, ELK4, NAGA, ZNF429, CCDC15, MAGI3, OPN3, MT-CO2, TSPAN6, TMED2, MON1B, GGA3, SMG5, CHP2, ZFP69, DYNC2I2, HIRIP3, CYBC1, HEY1, ZNF503, ACHE, ARHGAP29, SECTM1, LRRC66, ACLY, PPP1R12C, PPCS, RNF24, PEX11A, HNRNPA1L3, CHURC1, PPRC1, AEN, STING1, PRR14, UNG, RALB, ACAA2, PHLDB3, CDC42SE2, CENPU, CRISPLD2, RHBDF1, ICAM5, MAP2K3, IRF3, VSNL1, NCMAP, IDE, MIDN, SMC2, OVOL1, HLCS, ZNF616, ESCO2, PIR, UBQLN4, TRRAP, NTF3, RAB3D, SPRY2, DMXL1, SLMAP, ATAD3B, RAPSN, TXNL4B, MT-ATP6, PLD2, CSF1, PARP8, FUNDC1, SPATA13, PEX7, FA2H, COL4A1, CYP2B6, SDR16C5, SLC9A8, SVIL, TNFRSF1B, TRIM26, LSM4, TMEM182, AGO2, EID1, ROR1, WDR19, SMIM14, TCAF1, ERP44, ZNF468, APPL1, KDM5C, C9orf152, IFNGR1, TMED10, IL4R, PRSS22, DDAH1, PLS3, ZC3H12C, MGAT3, NMUR2, CARD16, PPP2R5C, TMEM184B, DHCR24, PHLPP2, SESN2, OSGIN2, MYC, ARID5A, RTKN, TUBGCP3, ANP32A, CTSO, QNG1, MUC2, SQLE, CPEB4, HIVEP1, OAF, ADAP1, PIK3CD, IKBKB, MAP7D2, PPP1R14D, PTGS2, PDCD6, EZH2, TRIM36, SQSTM1, KHK, CASP8, CDKL1, ESD, DAB2IP, CDIN1, ATF4, KRT17, BLOC1S5, ZDHHC18, ZSWIM6, SCAF1, WHRN, ZNF501, SLC7A1, GLOD4, CAST, PPP6R1, B4GAT1, ZMIZ2, IFI44, KCTD14, COPZ1, BIRC7, RIPOR1, SPACA6, C3, CDC40, TFE3, WNT7B, BNIP3L, PLA2G4A, ARL6IP5, PLPBP, TLCD1, ETS1, SPIN4, RAC1, FLT1, NEURL1B, ARG2, CLUH, RAP2A, SEMA4D, DPYSL2, DPH5, CEP43, LY6D, RBPMS, ATP10B, CRADD, BAIAP2L1, CMBL, AKIRIN1, DHX16, ACKR2, TRIL, TGM2, GGPS1, DIRAS2, MRPL19, TYSND1, TNFSF14, PRLR, SGK1, MAN1A1, USP54, PRRG1, PRKCH, AP3D1, PYROXD1, FDFT1, DPH6, HIP1, ZNF598, KLF7, PHF12, RORC, PDP1, PTGER4, DHRS9, ABCA9, STOM, TPBG, RAB30, GPD1L, WIZ, WDFY1, PLEC, PDIA4, DCK, CCNL1, SLC38A1, PVR, INPP4A, SLC2A10, ATE1, TBC1D8, PANK1, PGM1, CASP5, SRR, MICALL1, MCM6, GAS7, HNF4A, PTDSS1, ZFAND5, ATXN7L3B, MATN2, BCAR3, ATG4C, FHL3, RPLP0, PRR15, SHROOM2, CCNJL, HIPK1, MOB4, BAIAP2L2, LAPTM4B, RELT, SPIRE1, RPL13A, MYO9A, RHOG, CPSF1, IP6K1, BRD4, GMIP, ADH5, TSPYL2, CBL, SLC12A7, GJB5, DCP1A, NFE2, SUOX, CEP57, ARHGAP30, RELL2, DDIT3, E2F3, NPLOC4, HS3ST2, PTGES2, INSR, PLEKHG3, UGT8, FAM167A, TRIM17, VEZT, BRPF1, HMGCR, RAB31, IL20RA, DEGS1, ADPRH, NIPAL3, NUDT12, VPS37B, TXNIP, TOP1, ZSWIM5, CBR1, KCNJ12, ARHGEF9, AKNA, ZNF385A, SLC12A8, FBXL19, USP43, GPR39, AP3S1, BUB1, ZNF335, SNX10, E2F4, RGMB, CPD, PCTP, MAP3K10, ADGRF1, CDC42EP1, ALDH18A1, FAABTP, TRIM56, PRDX1, KLHL5, CHD9, NEXN, SLC25A29, CASP1, AKIRIN2, GPATCH1, RNF145, KLF2, DIPK1A, SDC1, RRM1, CATSPERB, DDA1, C1orf116, PPP1R3G, GRIN3A, FBXL3, SLFN11, ASPH, LCLAT1, RPS6, LGR4, LGALS3, GPSM1, KCNJ3, CWC25, MAT2A, PNPLA4, TG, SNAP29, RPS6KA2, IDH1, STK10, PDE3B, MPP7, CNBP, TBL1X, TCTN3, MAP3K5, ANO10, GALNT12, SAMD4A, CENPK, ELK3, ARHGAP24, EHBP1, GALNT3, RPA1, TLE4, WHR1, PTPRH, EMP1, TTYH3, USP1, STXBP6, ZNF8, VDR, RARRES1, PLEKHG5, CALCOCO1, ATAD3C, MYCL, PRRX2, CREG1, WDR73, ZNF513, IL1R1, INIP, ILDR1, SLC5A5, ZNF816, USF1, ZNFX1, PJA2, MRTFA, SUPT6H, ACVR1, C14orf93, ZNF142, MMP28, H6PD, ZMYND15, KYNU, MYO9B, GLO1, SAMD4B, PAQR8, GRAMD2A, STYK1, ZNF385C, RNF125, CPSF7, STAU2, MDFI, ACTRT3, GJA1, OTUD1, SLC25A24, SPTBN5, LYN, GCNT2, CSE1L, MAPRE2, CLK1, SUSD6, LIPT2, TSPOAP1, CIITA, ARFGAP1, KBTBD7, KIF21B, MTHFS, ANO7, RFX1, MSH2, PARN, RDH11, SEMA4B, ZMYND11, TBC1D14, TFAM, PHF1, HSP90B1, IFT74, COMT, EBP, ACIN1, EIF4B, VDAC1, ALDH3B1, EBAG9, TNFSF10, ZBTB46, TBC1D10B, POLR1H, GLIS2, PTGR1, GMEB1, ARHGEF39, ATG2B, RNF10, USP20, GPR160, ZNF772, PLAU, ZNF737, FLCN, TMEM17, RHOU, GATA6, TDP2, ARCN1, SPECC1, SCAF4, TRIM2, SMAD7, CRYZ, CXADR, ABHD17C, PARP12, VMP1, KCNN4, RPRD1A, PSCA, ATIC, TMEM140, CCDC138, ABCF1, PGS1, PPP4R4, TMEM68, PXYLP1, SPAG9, CKAP5, URB2, AKR7A3, MAML1, DRAM1, PWWP3A, P4HA1, PLEKHO2, PPP1R10, PTAFR, EPPK1, PRUNE1, TMCO1, LIME1, CIPC, SLC26A11, INPP5E, USP38, CEP170B, GET1, NECTIN2, IFIT5, ITGAV, SLC37A1, SLC25A28, GOLPH3, STX19, PNPLA2, SLC1A5, LRRC75A, CNKSR1, ST6GALNAC1, ADRA2C, PRKACB, PRICKLE1, NCCRP1, VPS35, OSTC, LHFPL6, WNT4, SLC27A2, SP140L, HLTF, SIK3, UQCR10, GMNN, PPL, UNC13A, UBL7, MMUT, TNFRSF25, AGR2, CPNE7, ENDOD1, FZD4, CHEK1, LRRC8D, DACT1, CIDEC, TBC1D3L, ERLIN2, SLCO2A1, CYP1A1, CASP3, TMEM200B, TRIM22, CCND1, HAPLN3, EXD2, YY1AP1, MUC12, PIGK, FBXW7, TBC1D31, TLE2, EIF3L, TPT1, SCP2, PHEX, SLC7A6, ACOT7, TMPRSS2, KLHL25, CWF19L2, COL9A2, B4GALT6, SMAD3, RRM2B, HNMT, EMILIN2, PITPNM1, HMGXB3, ALPK3, MANSC1, MED13L, PAG1, CC2D1B, PLSCR1, ANKRD36C, KRT13, CCNK, ABHD15, ATXN7, NSMCE1, DIXDC1, CREG2, FARSB, SKAP1, PCK1, JDP2, DRD5, C2CD3, USP53, ENTREP1, CRTC3, ALDH1L1, LGALS9B, CANX, TP53, CEBPZOS, CCDC25, POLR3B, TMC5, TUBB2B, PGCKA1, IRS1, RBM17, LAMC2, CTDSPL, APBA3, UBTF, TMEM106A, WHAMM, RUNX1, CCDC43, OSBPL1A, PRDM1, REEP6, MBD1, GCLC, SLC33A1, MTCL1, EBI3, RIPK3, GTPBP1, SLCO3A1, RAB8B, MANEA, TMEM97, PLAUR, ZHX2, FBXO28, KCNS1, SNX25, NADK2, S100A14, E2F5, OSMR, TBC1D22B, R3HDM4, XK, SH2B3, FOSL2, GLDC, WWC1, MRS2, GOLT1B, MBNL3, ACTR2, FOXA1, SAMD13, PTMS, WFS1, RPS17, ABRAXAS1, SMIM19, HIBADH, CSRP1, PEX19, HIP1R, SDR42E1, CXCL16, SHH, RPL22, ACOT13, SVIP, PSMD1, RNF152, PSTPIP2, SH3YL1, CNST, PXMP4, CYTH1, AKR1C3, CELF1, SOD2, LEMD1, SCCPDH, ZFR, ADAMTS15, BAK1, CARD14, ATP5MC2, GPR75, MRPS16, KIF2A, TNFRSF9, SEC62, DCUN1D3, FLRT3, AP5Z1, REM2, MTAP, PBX4, CYB5D2, TRIM11, PIP5K1C, SETD1A, CCL8, CLK3, DLC1, HSPA5, BRD8, SAP30BP, HEG1, SESTD1, ATP5F1A, VTCN1, BCAR1, ZNG1E, ABCD3, STAMBP, STAT3, UNC5CL, HDX, B4GALNT3, ZNF28, LOXL4, TNFRSF10A, TRIM29, TACC1, TANC2, ETFA, FAM219A, SLC25A10, SPTLC3, ZNF92, NT5DC1, SPA17, NTN1, SYTL4, MED25, KCTD3, PSMA6, FOXQ1, RTCB, RSU1, ZFP36L1, SMNDC1, EPHA8, RASSF2, DESI1, TMEM89, PCYOX1, GPLD1, IL1RN, KDM6B, CAMSAP3, CASTOR2, ZBTB17, EIF1, CCL14, ZFYVE27, OGFR, MED12, SMCR8, ADCY4, PLIN5, SKIC3, CXXC5, ATRAID, ELOA, DTD2, UST, UBXN10, SLCO4C1, ELMOD2, JAK2, SHFL, GSR, CEP20, PARP14, EIF4G1, GTF3A, RALGDS, PTPRJ, CDKL5, GNAI1, ANKS4B, PDHB, RAP1A, FAM169A, CFLAR, PLXNA1, SYNJ2, PLPP3, PDS5B, RASSF9, GCOM1, CDR2, DHX57, CITED2, ZDHHC20, SCD, NKX3-1, OVOL2, TTLL12, OAS3, LIMA1, PCNA, CLPX, SLC2A5, EPB41, SCOC, RFC3, ESRP1, SEMA6A, RFFL, NTPCR, C2CD4B, PRRT2, SLC35A5, UBXN11, SF1, RUSC1, CCR1, IMPA2, CCNB1IP1, HS3ST3B1, NIPAL1, RBM33, PPP1R1B, PLEKHF1, SDR39U1, CNIH1, GJB1, TYK2, IL36R, SMOX, MYO7A, GAD1, CHIC2, GTPBP2, CSK, UBQLN2, ZNF790, PDE4DIP, KIAA1217, VWA5A, NPR1, ZC3H12D, ZC3H18, MXI1, SLC25A11, CHMP3, UFL1, ABCA1, NOS2, ANAPC16, RELL1, TXN2, NEDD4L, POLR2M, PML, DDX5, ZFYVE21, CEP72, SEC14L2, RAD54L2, NPIPB2, SERPINE2, C1orf54, HIVEP2, MRPS27, GPA33, PIGP, MYL12A, ENKUR, NMT2, PPM1J, NIPSNAP1, CYB561, RPS8, ESPL1, PPA2, CRYL1, PCYT2, PRRC1, BATF2, EIF4E3, SYNGR3, B3GNT2, CXXC1, CENPT, RAB15, IER3IP1, SHLD2, FCMR, SSH2, SLC5A2, ITGA2, TXN, MRPL42, RTCA, UCHL5, KIRREL1, ARHGAP21, CHD1, MTARC1, DENND4A, TRAFD1, RIMKLA, MRPL1, EIF3H, SH2D1B, TXLNA, MEST, ANO2, MN1, IFFO2, INF2, KLF5, GCNT3, HOOK1, LYRM2, HYKK, ARF6, CERK, TGFBR2, PLEKHA2, SP1, SDCBP, CASP4, TNS4, MRPS18B, ADAMTS9, NUP37, ZDHHC8, MICAL3, SGPP2, TESK1, DIAPH1, TIGD1, FAM13B, SLC25A15, RC3H1, GBP1, SLC25A22, LZTFL1, NACA, ALDH7A1, PPFIA1, PRRG4, VKORC1L1, GRHL3, SRRT, BTN3A2, TRPV6, GLRX, GALM, DUS3L, ALDH3A2, NSL1, CCDC170, ARL5A, RELA, RAB2A, DLAT, LPIN2, RAP1B, MYO1E, SMAP1, XPO4, TAP1, CD274, NXF1, RHNO1, SEMG2, SLC16A7, SLC10A7, COPG2, TMEM125, DAPP1, TMEM106B, ASB13, TMEM92, DMWD, GCNT1, ENTPD5, HK2, PITPNB, MT-CO1, B3GNT5, IL6ST, TMPO, MBIP, SNAPC4, LAMB3, FAM117B, APLF, LIMD1, YTHDF1, SRBD1, TTLL4, ARHGAP18, FMNL3, MRPL11, TRABD2B, GARRE1, BEST1, TRIB3, C1orf21, LACTB, KRCC1, NFIA, FUT2, JUN, MAOA, BMP4, SLC1A1, CISD2, MAP7D1, TMEM14C, FHDC1, MTCH2, PAQR6, CPPED1, TSSK3, REC8, COL16A1, SGSH, ICE2, FADS1, UBE2T, DENND3, NRP1, KCTD18, STIL, MRPL15, GALNT5, OAS1, MARVELD3, TGIF1, NRARP, MZT1, EIF2B3, AASDH, PPP1R7, MECR, ELOVL5, AASS, IFI16, NPHS1, DHRS4L2, SLC28A3, AMIGO2, SLC25A43, ERMP1, NCOA4, ADCK5, VTI1B, DNAH17, GPR157, ITGB3, FOXP4, PELI1, MELTF, GCKR, ACAT2, TMED7, MAD2L1, DUOX2, CYLD, ACAD8, LGALS8, ITGB8, TMEM242, TMEM9B, NUCKS1, PTEN, CTBS, PRR5L, MAPK1IP1L, HMMR, CSNK1G2, PAQR4, EIF3E, LIPG, YBX3, PTS, ZNF316, B3GNT7, STARD7, EIF4A1, SGCB, DCPH1, SSR3, C6orf132, PGD, MAPK7, DNAJB1, IKZF2, PRXL2A, PDE4D, IL1R2, KRT19, ANXA10, MCF2L, RASSF6, EXT1, C11orf91, STC1, FILIP1L, DCLRE1A, CYP2D6, IGBP1, NDC1, TNFRSF21, PNMA2, MTMR12, POLA1, DOT1L, PIEZO1, RNASEL, CDH24, TOMM70, TRIQK, TP53I3, ATP2B4, WDR45, PRR5-ARHGAP8, PARP9, NABP2, KCTD13, MAK, ERVK3-1, EHF, HIF1A, IRF2, NINJ1, TRIAP1, TM4SF4, MIPEP, ZNF384, ZNF341, MACF1, MT-ATP8, SAMD9L, TANC1, DDX47, CEBPG, STAT6, KBTBD11, ZNF469, HABP4, MID1IP1, MT-CO3, HADH, CEBPB, TPD52L1, STARD10, GADD45A, MRPL46, STK17B, ARMC5, TNFRSF10B, UGDH, AFG3L2, NDEL1, HMGCL, POFUT2, INPP1, COL1A1, PTPN1, PPARG, NOM1, SNX4, PPARGC1B, KCNK1, CFAP97, PPP2R5B, GNA13, SLC25A25, TMC6, ECT2, SPG21, SLC8B1, ZNF510, SOX7, GMFB, TEAD3, DDX23, CALM1, IMPACT, CTNNBIP1, FAM217B, SEC24A, APOL1, ADGRB2, RTP4, TMEM70, SUCLG2, CLIP2, STARD5, SLC9B2, BRPF3, MBTPS2, ETFB, ASH2L, HADHA, STPG1, PHF13, DEGS2, IFIT3, CILK1, S100A13, COX7A2L, PAIP2B, APOL4, TCF20, PGAP4, PSPH, DUOXA1, IL15, BARX2, TMEM167A, CCP110, GRB10, UBR1, DBT, RPL14, SERPINB7, WWP2, ETAA1, DNAJC5, FSTL3, GIPC2, CETN2, SEMG1, KHDRBS3, NRIP3, POFUT1, TKFC, TIGD2, EDRF1, FBRSL1, GAS2L3, TPRN, LMBRD2, ZSWIM8, PNMA1, ELFN2, ZNF214, IHH, GASK1B, NQO1, TENT4B, TC2N, CUL5, CCDC85C, SLC6A12, DTX2, ICMT, MAPDA, FBXO31, MMAB, IDH2, ANKLE2, TNIP2, SLC2A6, DMD, SPCS3, THEM6, GSTO1, MAST4, GREB1L, PLCD1, GAL3ST1, NUDT15, IDI1, MOB3C, PKLR, ZFHX2, LIPA, DMAC2L, SPAST, PRICKLE2, PAK2, TMEM135, EPN2, SLC30A9, CYP2J2, LPIN1, FNDC3B, DLG5, HYI, EIF2AK1, TLE1, PXDC1, ARFRP1, EBF4, ITSN2, LENG9, FNBP1, UGT1A10, NTN4, ACO1, GPR180, ERCC8, EDC4, IRGQ, ASB6, SMPD4, TMEM163, TAF1D, CPSF3, ANKRD11, NFIL3, ARHGEF5, MBNL2, CORO7, ARPIN, ITPR3, ARV1, SLC37A2, RAP2B, ZNF827, PDZD8, KLHL29, IFT70A, ZCRB1, CCDC9B, STX6, HSD17B11, DHPS, VPS26B, SSR1, MAP4K4, AKR7A2, LMO4, SLC9A3, ECE1, PRKD2, H1-0, CDK2, WDR97, GCH1, MRPL35, NAV2, RPS4X, INTS2, CHMP4C, SNTB1, TPM1, FAM161B, ATP1B1, DPP4, DMAC2, CD47, GCNT4, SLC17A9, RPL12, ZC3HAV1, TMEM254, RRAGC, LGALS9, CDC25B, DENND10, ANO1, CRTC2, NDUFAF6, PLAT, C1orf210, GADD45G, TASOR2, CMTM6, SRD5A1, ZBTB25, ZNF710, STRADB, FBXO8, ORC5, TMA16, SLC38A7, CFAP263, LTB, HCLS1, ETV6, TPD52L2, TMEM203, EFNA2, PPP1CC, MAPKBP1, KANK1, CACHD1, DOK3, RBM14-RBM4, CNOT12, BAG3, SUMO3, CITED4, GM2A, DENND2B, OSBPL8, TNFAIP6, RMI1, HSDL2, PIGN, SLCO4A1, LDB1, PBDC1, LBR, RAB27A, DUOX1, PPP1R3C, KIRREL2, LGALS9C, RPL29, COQ5, TMEM165, TRIM40, JUP, RNF207, INTS6L, SHMT1, NPTX1, LYPD5, ANKRD33B, GRAMD1B, AK4, CMTM3, STRIP2, SHOX, TMEM263, MT-ND2, RALBP1, MPC2, TRIM25, MSMO1, SH3RF1, INSIG2, TCEAL8, NPIPB3, SYNPR, ATG2A, MCM9, KLF16, ZBP1, P3H4, RNF223, NR0B2, RAB11FIP5, NAPEPLD, NACAD, LYPD6, ERG28, USP36, PTCHD4, TRIO, TLE3, KIT, FAR2, DDX39A, SKA2, TMEM123, MLKL, NECTIN4, CDC6, DTX3L, CDCP1, NUDT3, TRMT61B, CTNNB1, MGAT2, SLC35D3, NET1, RAP1GAP, NLGN2, ALDH9A1, AGPS, LGALS4, PHKG2, NFATC2, RAPGEF1, C11orf86, THBD, TLDC2, MXRA5, LAMP3, KLHL12, SRC, GBP4, IL15RA, CCDC126, IQGAP2, SKP2, TOX2, LANCL1, EPB41L2, HUNK, CFAP68, KIF20B, TMEM230, PLBD1, KIAA0040, SLC30A1, TYMP, PISD, CCL17, HELZ2, RHCG, SCLY, MTFR1, ALPG, DHRS1, LMAN1, NAPB, PFDN5, TNFRSF10D, USP42, TMT1A, IL19, HDIP1, GDI2, SERTAD4, PDK2, UBR4, ACVR1C, WDR81, FKTN, ETV7, HS3ST1, COG6, ESRRG, FBXW10B, FOXO1, FZD1, RHBDF2, USB1, BRD2, NDUFB5, HEXIM2, SLC9A2, CZIB, HAL, AK7, REPS2, COL7A1, SLC35D1, RING1, VMA22, GOLGA7B, PPWD1, ERICH5, PAPSS1, LTA4H, AKAP12, MED15, MALL, RPL3, GRINA, ADSS2, AGAP6, PBX1, IGFBP4, LYRM7, PI4KB, TOMM20, CLCF1, TM7SF2, RNF141, TYW3, ELL2, MLLT3, DCAF4L1, PPM1F, NAT9, MAFG, EDN3, IZUMO4, CPNE3, UVRAG, KRABD3, MIER2, BICDL2, LAMA3, CDKN1B, KLC2, NACC2, BTN2A2, GPCPD1, UBL4A, SLC23A2, SYT13, IL37, ABCC8, GNPAT, ATG4D, L2HGDH, PLA2G4C, RPS3A, ZNF785, FGFBP1, COMMD3, PGM2L1, ACBD3, PATL1, TOX3, KCNAB2, SEMA7A, TRIM10, TRMT1, PI4K2B, MAP1B, HES6, DDR1, PIP4K2B, FNBP4, EFHC2, KDELR2, PLEKHG1, OXTR, PARP6, POGLUT3, NAA60, AP1S1, TSC22D3, TYW1, ACSL1, SLC25A13, SULT1B1, ALCAM, ALG10B, AOAH, NOTCH2, NOXO1, CFB, PLCH1, APOL2, NARF, ZFYVE26, HDAC11, FGF2, TRAK2, PRRC2C, SMIM3, KRT6B, MBLAC1, CEBPA, AP3B1, DCAF11, UBA6, NUCB2, AP4B1, APOBEC3C, EHHADH, NACA2, FUT3, GPC2, SRCAP, EEIG1, COX11, MRPL3, NSF, ERLEC1, TRIP10, CYTIP, PPIC, ZNF704, NCOA3, RGS7

Column: ppat.1011372.s011.xlsx-unique_non-fit-ensembl_gene_id; ppat.1011372.s011.xlsx-unique_non-fit-external_gene_name
Genes (23): RND1, LIF, CDV3, HILPDA, NOCT, BDKRB2, BTG3, AREG, IL10RA, REL, NFKBID, ICOSLG, PPP1R18, KLHDC7A, FOSL1, BTBD19, FAM220A, ITPKC, NEDD9, EFNA1, ZNF488, ETV3, MYCN
